Paper: PMC10604936
Source: Rummagene, which extracts columns of genes from supplementary tables. Genes are given as human symbols even where the study used another organism, and not in the table's order.

Column: biomedicines-11-02756.nxml--Abbreviation
Caption: DRD2, DRD4, GNB5, GNG3, GNG13, GNB1, and SLC6A3 (as shown in Figure 3B and **Table 1**)  Top 10 hub nodes selected using the MCC method in CytohubbaDRD2DRD4DBHNTRK3CDH1GFRA1BDNFCCND1CREBBPRET
Genes (10): BDNF CCND1 CDH1 CREBBP DBH DRD2 DRD4 GFRA1 NTRK3 RET
